Source: Rummagene, which extracts columns of genes from supplementary tables. Genes are given as human symbols even where the study used another organism, and not in the table's order.

Genes (6): GUCY1A1, FOXA1, FOXO3, DHCR24, AR, ACSL3
Column: v1.xml-Table_I-Designation

Paper: PMC4629493
